Gene lists read by software from the paper's tables and supplementary files (Rummagene). Names were converted to human gene symbols, whatever the organism studied; row order is not kept.

Genes (6): ATXN1, BACH2, IKBKE, JAK2, RNASEH2C, ZFP90
Column: v1.xml-Table_1-Unnamed_14

Genes (8): ATXN1, BACH2, GTF2IRD1, IKBKE, JAK2, LBH, LPP, PTPRC
Column: v1.xml-Table_2-Genes_within_the_same_LD_block_as_SNPa

Paper: PMC4966635
